Paper: PMC11769624
Gene lists read by software from the paper's tables and supplementary files (Rummagene). Names were converted to human gene symbols, whatever the organism studied; row order is not kept.

Column: EHF2-12-150-s001.xlsx-Supplemental_Table_2-Unnamed_11
Genes (49): ACSL1, ADGRF5, APOBEC3D, ARHGAP12, BMAL2, BRD4, C1QTNF7, CCN1, CCN2, CCNH, CD300A, CEP41, CHMP4B, COX17, CRYZL1, DCBLD1, EMX2, EPHA2, FMO2, GFOD1, HEATR4, HMOX1, IRX4, ITGBL1, KRT5, LRRC14B, LSM11, MARK1, MSMO1, MTMR2, MYOM3, NPRL3, PAIP1, PXDN, RAB12, RASSF9, RBP7, RNF214, SAPCD1, SCNN1A, SCPEP1, SFR1, SMOC2, STUM, TGFB1, TSPAN5, TTPA, VCF2, VWA7

Column: EHF2-12-150-s001.xlsx-Supplemental_Table_2-Unnamed_18
Genes (50): ACSL1, ADGRF5, APOBEC3D, ARHGAP12, BMAL2, BRD4, C1QTNF7, CCN1, CCN2, CCNH, CD300A, CEP41, CHMP4B, COX17, CRYZL1, DCBLD1, EMX2, EPHA2, FMO2, GFOD1, HEATR4, HMOX1, IRX4, ITGBL1, KRT5, LRRC14B, LSM11, MAP1LC3B2, MARK1, MSMO1, MTMR2, MYOM3, NPRL3, PAIP1, PXDN, RAB12, RASSF9, RBP7, RNF214, SAPCD1, SCNN1A, SCPEP1, SFR1, SMOC2, STUM, TGFB1, TSPAN5, TTPA, VCF2, VWA7
